Paper: PMC8986338
Gene lists read by software from the paper's tables and supplementary files (Rummagene). Names were converted to human gene symbols, whatever the organism studied; row order is not kept.

Column: DataSheet1.docx-1-Gene
Caption: Click here for additional data file
Genes (7): PSTPIP1 NLRP3 NCSTN PSENEN MEFV IL1RN NOD2
